Paper: PMC11228042
Gene lists read by software from the paper's tables and supplementary files (Rummagene). Names were converted to human gene symbols, whatever the organism studied; row order is not kept.

Column: 41598_2024_66610_MOESM3_ESM.xlsx-Supplementary_File_2-Detail
Genes (253): A4GALT, ABCB8, ABCF1, ACAP3, AEN, ALCAM, ALKBH4, ANGPT2, AP3D1, AP3S1, APIP, APRT, ARFIP2, ARHGEF16, ARMC7, ATAD3B, ATL3, ATP6V0A1, ATP6V0B, ATP6V0E1, ATP8B1, B9D1, BABAM1, BAG2, BATF, BCL7C, BIRC3, BLOC1S4, BRPF3, BTN2A1, BUD23, C11orf68, C18orf21, C1orf216, CALU, CAPS, CCDC24, CD99L2, CDIN1, CHCHD3, CLIP2, CMSS1, COA4, CPAP, CYB561, DDX51, DERL1, DNAAF5, DNAJB6, DNAJC10, DNAL4, DOHH, DUSP22, EEF1AKMT4, EEF1E1, EIF2B4, EIF2S2, EIF3G, EIF4A3, EMC7, ENO1, EPDR1, ERLEC1, EXOC4, EXOSC1, FBXO9, FITM2, FKBP9, FLOT1, FN3KRP, FOXK2, GATAD1, GMDS, GNL1, GNS, GPAT4, GPX2, GSN, H2AC6, HABP4, HEXA, HEXD, HIF1AN, HK2, HLA-B, HLA-C, HSP90B1, HSPB8, HSPE1, IDI1, IER3IP1, IHH, IKBIP, INO80C, ITGA7, ITGAV, ITGB4, JMJD6, KCTD2, KLHL17, LLGL2, LUC7L, MAN1B1, MAPK13, MBLAC1, MEPCE, MOGAT3, MRPL12, MRPL14, MRTO4, MTDH, NAA80, NACA, NARS1, NDUFA2, NDUFAF2, NFKBIE, NHERF1, NOMO1, NOP16, NPC1, NPC2, NSDHL, NSMF, NT5C3A, NUB1, NUCB2, OPTN, OSER1, PAK1IP1, PDIA3, PEX6, PLEKHF2, PLPP1, PLPP2, POLR1C, POLR1H, POLR2J, POLR3K, PPARD, PPFIA3, PPIH, PPIL3, PPP1R11, PRAF2, PSMA4, PSMC2, PSMC5, PSMD13, PYCARD, QSOX2, QTRT1, RABGGTB, RAD51C, RARRES1, RBM22, RIOK1, RIPK2, RNF8, RP9, RPL10, RPL10A, RPL36, RPL37A, RPL6, RPS14, RPS15, RPS2, RPS27A, RPS28, RPS3, RPS3A, RPS8, RRP7A, SAP30, SAP30BP, SAYSD1, SDHAF1, SERPINB1, SERPINB6, SHROOM1, SKP1, SLC16A3, SLC35B1, SLC38A1, SLC39A4, SLC39A6, SLC48A1, SLC5A6, SLF2, SMAGP, SMARCAL1, SMOX, SND1, SNU13, SNX11, SPRING1, SPTSSA, SRPK1, SRPRB, SSR4, TACC2, TAF1D, TAPBP, TAX1BP1, TBL2, TDP2, TGFBI, THAP3, TMED3, TMEM14B, TMEM267, TMEM50A, TMEM54, TNFRSF12A, TRADD, TRAPPC4, TRIM56, TRNP1, TSR3, TUBA4A, TXNDC9, UBE2Z, UBL5, UFSP1, UNKL, UQCC4, UQCC6, UQCRQ, USP5, VCF1, VNN2, VPS37D, VPS54, WDR45B, XPO6, XRCC6, ZCCHC17, ZCCHC9, ZFAND2A, ZFAND2B, ZKSCAN1, ZNF189, ZNF3, ZNF318, ZNF34, ZNF354A, ZNF48, ZNF524, ZNF691, ZNF746, ZNF764, ZWILCH

Column: 41598_2024_66610_MOESM4_ESM.xlsx-Supplementary_File_2-Unnamed_0
Genes (266): ABLIM3, ACSM1, ADAMTS13, ADCY4, ADM, ADSS1, AGTR1, AIF1L, ARAP1, ARHGAP25, ARHGEF15, ARHGEF6, ARVCF, ASAH2B, AVEN, B9D2, BAG2, BIN1, BYSL, C16orf86, C1orf216, C1orf74, CA14, CALM3, CAVIN3, CCDC57, CCL25, CCL3L3, CCL4L2, CCPG1, CD34, CDK18, CES3, CFHR1, CIB1, CLEC3B, COL15A1, CRK, CSNK2B, CTU2, CUX2, CYP3A7, DCAF11, DENND1C, DENND4A, DGAT2, DHFR2, DHRS1, DHRS2, DNPH1, DUS1L, DUSP6, EEF1E1, EFHD1, EFHD2, EFNA3, EIF3J, EMC7, EPHA1, EPHX1, EXOC3L2, FAM110D, FAM117A, FBXO10, FCGRT, FES, FH, FLOT1, FOXRED1, FSAF1, FYN, GALM, GALT, GCNT2, GIMAP7, GIPC3, GJA5, GMDS, GNAI2, GNG5, GPAT4, GPC1, GPLD1, GPR143, HADHB, HAO2, HEBP1, HEMK1, HLA-DQA2, HLA-DQB2, HLX, HOMEZ, HSH2D, HSPA12B, HSPA1B, ICA1, IFITM2, IL27, ISX, ITGAL, IYD, JAM2, KATNAL2, KDM5D, KDSR, KMO, LDHA, LGALS2, LIMS2, LMO2, LPXN, LRG1, LRP3, LRRC3, LZTS3, MAFF, MAGED2, MAOB, MAP1LC3B, MAST3, MEST, METAP1D, METRN, METTL23, MFSD11, MICA, MMACHC, MMRN2, MOCOS, MPC2, MPI, MRPS28, MSI1, MT2A, MTARC1, MTHFD2L, MTMR14, MYCT1, N4BP2L1, NAPA, NAT8, NBPF11, NDUFAF8, NFKBIL1, NINL, NIT1, NKD2, NOL3, NRBF2, NRROS, NTAN1, NUCKS1, OGFOD3, OXER1, OXLD1, PCK2, PDIA5, PDK1, PEG10, PEX19, PGBD5, PGLYRP2, PHF7, PIERCE2, PIGQ, PLA1A, PLA2G1B, PLCD1, POFUT4, POLE4, POLR1C, PPA1, PPM1B, PPM1L, PPT2, PRPS2, PRRT1B, PSMG4, PTK2B, PTPN6, PTRH2, PXDC1, RAB11FIP4, RABAC1, RABGGTB, RALGPS2, RAMP2, RARRES2, REEP3, REEP5, RHOBTB2, ROBO4, RORC, RPH3AL, RPP14, RPS27L, RPS6KB1, RTP4, SAMHD1, SEMA3G, SEMA6C, SERINC2, SERP1, SERPINA4, SERPINA7, SGPP1, SH2D3C, SHBG, SHPK, SIAH1, SLC16A2, SLC16A7, SLC1A3, SLC22A10, SLC25A1, SLC25A20, SLC25A42, SLC27A3, SLC2A4RG, SLC38A2, SLC38A3, SLC45A3, SLC5A9, SLCO2A1, SMIM12, SNX8, SORBS3, SOX13, SOX18, SPATA33, SPP2, SRPK1, SRPRB, STAMBPL1, STK38, STOM, SUGCT, SULT1A2, TADA1, TARS3, TFPI, TMEM53, TMEM92, TNFRSF25, TOMM34, TSPAN10, TSPAN18, TSSK6, TTR, TUBB2B, UBA7, UBALD2, UBB, UROC1, WBP2, WNK3, WNT5B, YAE1, ZBED3, ZGPAT, ZNF222, ZNF329, ZNF350, ZNF362, ZNF451, ZNF613
